Paper: PMC6664597
Source: Rummagene, which extracts columns of genes from supplementary tables. Genes are given as human symbols even where the study used another organism, and not in the table's order.

Column: mmc2.xlsx-Supp_Table_S2-Unnamed_2; mmc2.xlsx-Supp_Table_S8-Unnamed_1; mmc2.xlsx-Supp_Table_S9-Unnamed_1; mmc2.xlsx-Supp_Table_S10-Unnamed_1
Caption: significance across multiple SNP weight sets (Figure 1). Full TWAS association results are in **Table S1**  Supplement 2
Genes (8): PDIA6 CTSB KANSL1 XRN2 MAPT ARHGAP27 LRRC37A ID1

Column: mmc2.xlsx-Supp_Table_S5-Supp_Table_S5_TWAS_associations_for_MAGMA_significant_genes
Caption: significance across multiple SNP weight sets (Figure 1). Full TWAS association results are in **Table S1**  Supplement 2
Genes (13): NTM MAPT KIZ XRN2 KANSL1 MACROD2 WNT3 MFHAS1 ID1 MSRA BLK CRHR1 XKR6

Column: mmc2.xlsx-Supp_Table_S7-Unnamed_3
Caption: significance across multiple SNP weight sets (Figure 1). Full TWAS association results are in **Table S1**  Supplement 2
Genes (8): LRRC37A MAPT KIZ CRHR1 PINX1 ID1 XKR6 NKX2-2
